Paper: PMC11388180
Source: Rummagene, which extracts columns of genes from supplementary tables. Genes are given as human symbols even where the study used another organism, and not in the table's order.

Column: mmc4.xlsx-Sheet1-Unnamed_1
Genes (20): CD2, CD226, CD300A, CD40LG, CD58, CX3CR1, CXCR1, FAS, FASLG, FCGR3A, IL2RA, IL7R, ITGAL, KIR2DL1, KIR2DL3, KLRB1, KLRD1, NCR1, SELL, TNFSF10
